Paper: PMC8486766
Gene lists read by software from the paper's tables and supplementary files (Rummagene). Names were converted to human gene symbols, whatever the organism studied; row order is not kept.

Column: 41467_2021_26084_MOESM2_ESM.xlsx-Supplementary_Data_1-Supplementary_Data_1_Alternative_splicing_changes_overlapped_between_MeCP2_KO_and_RBFOX2_ΔCTD_KI_HEK293T_cells
Caption: RNA isolated from WT, MeCP2 KO, and RBFOX2 KI cells. In total, we detected **1**  Dataset 1
Genes (456): CTNS, TENM1, MYL12A, TEAD2, STX16, PRDM2, MIOS, FAM120B, HAUS8, LRRC1, AUTS2, ST3GAL3, ZNF214, EIF2B3, CCHCR1, TMEM33, HPS5, PRKAR1A, EIF3G, RLIG1, MPHOSPH9, EPB41L1, TMEM185A, VEZT, ZFX, PHF19, ATG4D, KMT2A, HYCC1, LMO7, LPXN, NEMP1, PPP1R12A, EML5, CCSER2, CCDC85C, SLC25A16, ZHX3, MORF4L2, TANC2, YPEL5, AKT2, DHRS1, DCUN1D4, ALG13, MFF, LCOR, MOB1B, ASCC1, PC, KHK, MTHFSD, TRMT1, POLL, OCIAD1, HERC3, SUOX, ZNF202, NAA60, ZNF391, AP1G2, SLC25A23, STAT6, CEP250, ARFIP1, EPB41, GNPDA1, PHYKPL, ZNF397, GPR137C, TBC1D7, ZNF584, TTC33, TXNDC11, ZFAND4, RNF146, C6orf136, TXN2, NDC1, PABPC1L, EVI5, ZNF638, ATP5F1A, FAM219A, ZNF343, ANTKMT, C5orf34, TRIM66, CACNA2D1, TLCD5, CEP170, NEDD1, ECI2, ZNF714, PYCR1, LRRFIP1, PSPH, ZNF195, DDX11, SAMD4B, ADGRE5, ZNF75D, DMPK, SLC66A2, PLA2G15, DUS3L, HRAS, MAPK8IP3, CMTM4, VPS54, TMEM106C, NPRL2, CTNNBIP1, BCAS3, ANKRD13C, SF1, RESF1, PHC1, BPTF, PPM1N, DERL3, MECR, PHF23, SETD6, PARPBP, STK25, CLDND1, GALNT10, CCDC142, ALG8, FAAP100, ZNF721, CHN1, HFM1, GLRB, NME4, MYO1B, LARGE1, RNF181, SUPT5H, ADAM15, CASP8, TMEM218, MDK, EXD2, RNFT1, NUMB, DHCR7, AASDH, WSB1, CALM1, OBSL1, DSN1, SLMAP, CUL2, MVK, TMEM161A, AASS, CHTF18, GARNL3, SMARCA1, DHDDS, MOCS1, ABCB1, CAPN15, VPS13D, ANKRD16, UIMC1, POP4, RELCH, FIGNL1, SIRAL2, NT5DC3, WDR90, TGFBR3, CAMKK1, ZNF615, SLC24A1, METTL6, PAQR5, PPP4R1, AGTRAP, ZNF304, PKM, NKAPD1, GOLGA8B, ENTPD6, WASHC5, PIGN, MGA, AFMID, HEXD, ZSCAN25, MTMR2, R3HDM1, FRS2, GRB10, LTBP4, APTX, CFAP44, TMEM143, GUSB, RHOBTB1, ACBD4, ZFYVE27, LYSMD4, CLHC1, THUMPD2, NFATC3, DGKD, DGLUCY, ANKRD18B, CHD6, SMAD7, DCAF10, BCL2L12, TRIM26, CENPT, C9orf85, TMCC1, SRSF6, SNRPD2, SLC52A2, TBL1X, KITLG, DIAPH2, NAP1L4, PAPOLG, CENPE, PTPMT1, MAP4K4, DFFB, LRIG1, TMEM87B, AP3D1, ZNF431, MRTFB, SRGAP2C, COX18, RPS6KB2, PLPP1, STARD9, SUPT6H, RAD51AP1, NADSYN1, PARP8, ENY2, METTL26, ACOX3, WNK3, BTNL9, SLC22A17, SMUG1, GORAB, RARG, CUL7, ACTMAP, RTF2, CFAP263, TNFRSF19, COQ8B, TRIT1, JMJD1C, CRELD1, DMAC2L, EPS15L1, SF3B1, PLAGL1, PROS1, FAM219B, LDHC, DNM1L, ADPGK, PARK7, TBC1D22A, SLC16A14, AFTPH, BCS1L, TMEM8B, MSRB3, TTC23, PCK2, TBCEL, EXOC7, RFXANK, KAT5, ZNF821, LARP4, DDX39B, CSDE1, LMBR1L, CLOCK, ZNF189, VANGL1, SUN1, KAT6B, UBXN11, PEAK1, DPH7, ZNF569, ARHGEF4, SLC22A15, WARS1, SLC30A6, THNSL1, ASAH1, GALT, FASTKD4, IRF3, EPHA4, OSBPL6, TBCK, AKR1A1, PHF7, GTF2I, WDHD1, ZNF692, CELF1, PIH1D1, WDSUB1, POLR2G, UCHL1, CACNA2D2, CCDC14, FGFR2, ARFGAP2, APH1B, FUZ, MINDY2, HPS3, ZNF232, FCGRT, ZBED11, ZNF518A, HPS4, CTNND1, HYCC2, ZNF140, HDAC7, SLC9A5, GREB1L, CDON, CCNL2, MTMR12, VCPKMT, TBX18, UBE3A, LRP2, PUS3, GEMIN7, INF2, LDLRAD3, SELENBP1, TTBK2, ARFRP1, TBC1D5, RACGAP1, ZNF7, ERMP1, ZFP69B, MTMR14, MTG2, TMEM14B, FMNL2, CS, PWWP2A, CENPN, RAB11FIP3, FAM135A, GATAD2A, MED23, PPOX, PUS7L, NUBP2, HMMR, DNAH14, POC1B, RMP64, C1orf52, GOLIM4, NBPF15, TADA2A, RHBDD3, PHKA2, FAF2, RABGGTB, EWSR1, EBPL, PRRC2B, EP400, PRKCQ, MATCAP2, SPATS2L, PARP6, CHAF1A, KIF23, ZBTB37, STX5, SHISA5, RICTOR, DOCK3, ASXL1, NT5C2, KIF1A, NFIX, C5orf22, TRIQK, PAQR6, SFXN2, SDHC, MCOLN2, PRPSAP2, CDH12, IMPA1, SLC25A30, PDPR, TARDBP, PPARA, HIRIP3, ST6GAL1, MFGE8, DMXL2, BAZ2B, OSBPL8, MEIS2, OGDH, CEP57L1, MYLIP, NAALAD2, PRDX1, RBBP6, ISYNA1, TIAM1, TPM1, ATP7A, MIF4GD, CNOT2, NSD2, ABHD2, ASB1, UPRT, ASPM, ZFYVE9, PRPF3, TBX3, IDH3G, THEM4, NSRP1, NUMA1, SLC26A6, FBXW11, SLC35D4, CCNY, MRPL52, IKBIP, PIGQ
